Source: Rummagene, which extracts columns of genes from supplementary tables. Genes are given as human symbols even where the study used another organism, and not in the table's order.

Genes (51): YAP1 RUNX2 EPSTI1 GHRL FHAD1 SPP2 FGFRL1 WNT5B KIF15 PRKCH GNRH1 ESR1 LIMK1 HIF1A RPS20 HTR1F LRRC9 AMOTL1 EDAR ACTB DHRS7 GAPDH CXXC4 STK4 TNFSF11 ENOX1 PCNX4 FGF2 SNAI1 SIX1 CHMP2B MOB1B AEBP1 RTN1 RD3L WNT7B SIX4 TDRD9 DNAJC15 HPRT1 FSHR ARRB1 COL1A2 CCDC138 MNAT1 ASMT TEAD2 CTNNB1 PPM1A SLC38A6 WNT5A
Column: 12862_2025_2398_MOESM2_ESM.xlsx-Non-paralog_probes_info-Probe_Name

Paper: PMC12105140
